Paper: PMC11681198
Gene lists read by software from the paper's tables and supplementary files (Rummagene). Names were converted to human gene symbols, whatever the organism studied; row order is not kept.

Column: 41598_2024_82104_MOESM1_ESM.pdf-16-Unnamed_0
Genes (16): ATAD5, CHTF8, MAD2L2, PIF1, POLH, RAD17, REV1, REV3L, RFC1, RFC2, RFC3, RFC4, RFC5, RNH1, TOP2A, UNG
